Paper: PMC3380247
Gene lists read by software from the paper's tables and supplementary files (Rummagene). Names were converted to human gene symbols, whatever the organism studied; row order is not kept.

Column: supp_kes002_rhe-11-1001-File002.docx-0-Gene_name
Caption: Supplementary Data
Genes (10): CNTF, COL1A1, EIF4A2, IL6, IL6R, LIF, MT-CO2, OSM, TOP1, VEGFA
